Paper: PMC11218120 (part 1 of 3)
Gene lists read by software from the paper's tables and supplementary files (Rummagene). Names were converted to human gene symbols, whatever the organism studied; row order is not kept.

Column: 12967_2024_5426_MOESM1_ESM.xlsx-Sheet1-Supplementary_table_1_Marker_genes_associated_with_immune_modulation
Genes (57): ADORA2A, ARG1, BTLA, BTN3A1, BTN3A2, CD28, CD40, CD40LG, CD70, CTLA4, CX3CL1, CXCL9, EDNRB, ENTPD1, GZMA, HLA-A, HLA-B, HLA-C, HLA-DPA1, HLA-DPB1, HLA-DQA1, HLA-DQA2, HLA-DQB1, HLA-DQB2, HLA-DRA, HLA-DRB1, HLA-DRB3, HLA-DRB4, HLA-DRB5, HMGB1, ICAM1, ICOS, IDO1, IFNA1, IFNA2, IFNG, IL10, IL13, IL1A, IL1B, IL2, IL4, KIR2DL1, KIR2DL2, KIR2DL3, LAG3, MICA, MICB, PRF1, SELP, SLAMF7, TGFB1, TIGIT, TLR4, TNF, VEGFA, VEGFB

Column: 12967_2024_5426_MOESM1_ESM.xlsx-Sheet2-Unnamed_2
Genes (12): ABCD1, ADAM28, ADAMTS3, AIM2, CCL2, CCL3L1, CCR8, CD22, IRF4, JCHAIN, LCP2, SH2D1A

Column: 12967_2024_5426_MOESM1_ESM.xlsx-Sheet2-Unnamed_3
Genes (12): BIRC3, C1QC, CCL3, CD180, CD2, CD72, CD79A, CD80, CPA3, CYBB, LSP1, TIGIT

Column: 12967_2024_5426_MOESM1_ESM.xlsx-Sheet2-Unnamed_4
Genes (13): BRIP1, CAPG, CCL4, CD3E, CD79B, CLEC5A, CMA1, CSF2RB, FYB1, NIBAN3, POU2AF1, PTPRCAP, TNFRSF17

Column: 12967_2024_5426_MOESM1_ESM.xlsx-Sheet2-Unnamed_5
Genes (14): ADAMTS14, BLK, CCL20, CCL3L3, CCL5, CD3D, CTSG, ENTPD1, FCRL1, FCRL5, FOXP3, LAX1, PLEK, TNFRSF17

Column: 12967_2024_5426_MOESM1_ESM.xlsx-Sheet2-Unnamed_6
Genes (13): ARHGAP15, CCL4, CCL8, CD19, CD207, CD3G, EBI3, FCRL3, HCK, ITGA4, LAX1, POU2AF1, SPIB

Column: 12967_2024_5426_MOESM1_ESM.xlsx-Sheet2-Unnamed_7
Genes (14): CCL18, CCL5, CD302, CD6, CD79A, CKAP2, CPM, FCRL5, IL10RA, L1CAM, MS4A1, SERPINH1, SLAMF1, TNFRSF8

Column: 12967_2024_5426_MOESM1_ESM.xlsx-Sheet2-Unnamed_8
Genes (11): ATP5F1B, CCL19, CCNB1, CD7, FCN1, FCRLA, LILRB1, LIPA, TCL1A, TNFRSF17, TNFRSF18

Column: 12967_2024_5426_MOESM1_ESM.xlsx-Sheet2-Unnamed_9
Genes (11): ATP5MG, CCL21, CCR7, CD8A, COL10A1, DUSP4, FTL, HDAC9, LRP1, NCKAP1L, TRAT1

Column: 12967_2024_5426_MOESM1_ESM.xlsx-Sheet2-Unnamed_10
Genes (12): ATP6V1A, CD8B, CXCL9, DUSP2, GNG7, HLA-DQA1, HSPA6, LAIR1, LRRC42, NUGGC, SDC4, THEMIS

Column: 12967_2024_5426_MOESM1_ESM.xlsx-Sheet2-Unnamed_11
Genes (13): BCL2L1, CD19, COL11A1, CXCL10, ESCO2, HVCN1, ITGA9, LAPTM4B, LCK, MARCO, MEI1, MICAL3, NCF2

Column: 12967_2024_5426_MOESM1_ESM.xlsx-Sheet2-Unnamed_12
Genes (12): C1QB, CD79B, CXCL11, CYBB, ETS1, JCHAIN, MMP12, RNASE3, RUBCN, SIT1, SPIB, TNFRSF4

Column: 12967_2024_5426_MOESM1_ESM.xlsx-Sheet2-Unnamed_13
Genes (12): CD79A, CXCL13, EXO1, HLA-DOB, HSH2D, MNDA, NCF1, PAX5, PTPRC, S100A4, SEC14L1, SNURF

Column: 12967_2024_5426_MOESM1_ESM.xlsx-Sheet2-Unnamed_14
Genes (9): CD79B, EXOC6, FCER2, IL7R, ITK, MRC1, SIGLEC8, SPCS3, TNFRSF9

Column: 12967_2024_5426_MOESM1_ESM.xlsx-Sheet2-Unnamed_15
Genes (12): CCNA1, FAM20B, FCRL2, IARS1, IRAK2, LAPTM5, MS4A6A, NKG7, P2RY10, PNOC, PTPRC, SLC6A4

Column: 12967_2024_5426_MOESM1_ESM.xlsx-Sheet2-Unnamed_16
Genes (11): CD53, CEACAM8, CXCR5, FCRL2, FNDC3B, ITK, KLRD1, PELO, PTGS2, SP100, ZAP70

Column: 12967_2024_5426_MOESM1_ESM.xlsx-Sheet2-Unnamed_17
Genes (11): BACH2, CD19, CRTAM, EGR3, EVI2B, IKZF4, KIF11, KLRC1, NOS2, PLEK, TXNIP

Column: 12967_2024_5426_MOESM1_ESM.xlsx-Sheet2-Unnamed_18
Genes (12): CR2, FCRLA, IL1R2, KIR2DL4, KNTC1, NTN3, PILRA, PRSS23, SLA, SRA1, STAP1, TIMD4

Column: 12967_2024_5426_MOESM1_ESM.xlsx-Sheet2-Unnamed_19
Genes (10): BLK, CD24, ITGB2, NINJ1, NUF2, PTGIR, SIRPG, TAGAP, TCL1A, TNFRSF6B

Column: 12967_2024_5426_MOESM1_ESM.xlsx-Sheet2-Unnamed_20
Genes (11): ADAM12, AKNA, CD38, FCRL1, GIMAP4, PRC1, SLA2, ST8SIA4, SYNGR2, TREM1, ZCCHC2

Column: 12967_2024_5426_MOESM1_ESM.xlsx-Sheet2-Unnamed_21
Genes (7): ARHGAP25, MS4A1, MYO1F, PSAT1, STAB1, TNIP2, TREML1

Column: 12967_2024_5426_MOESM1_ESM.xlsx-Sheet2-Unnamed_22
Genes (7): CCL21, CNR2, HCLS1, RGS1, RHOA, SSH1, TBX21

Column: 12967_2024_5426_MOESM1_ESM.xlsx-Sheet2-Unnamed_23
Genes (7): ARHGEF12, BANK1, CD27, MNDA, RHOH, RTKN2, SLC25A37

Column: 12967_2024_5426_MOESM1_ESM.xlsx-Sheet2-Unnamed_24
Genes (7): CD38, GCNT1, HSH2D, IL2RG, SAMSN1, TNFRSF13B, TNFSF14

Column: 12967_2024_5426_MOESM1_ESM.xlsx-Sheet2-Unnamed_25
Genes (6): CD48, CLEC17A, NCF4, POU2AF1, SELL, TREML4

Column: 12967_2024_5426_MOESM1_ESM.xlsx-Sheet2-Unnamed_26
Genes (6): AOAH, BLK, CLEC9A, MAPKAPK2, TRAT1, VNN2

Column: 12967_2024_5426_MOESM1_ESM.xlsx-Sheet2-Unnamed_35
Genes (5): COL14A1, NIBAN1, SIGLEC5, SKAP1, WIPF1

Column: 12967_2024_5426_MOESM1_ESM.xlsx-Sheet3-Unnamed_2
Genes (28): B2M, BACH2, BTLA, CCL16, CCL17, CCL5, CD1A, CD2, CD4, CD40, CD83, CD8A, CLEC4C, CMA1, CXCL10, DDX4, EVI2B, GPR146, HLA-E, IDO1, IFNG, IL12RB2, ITM2C, KLRC1, PDCD1, PMCH, PRF1, VSIR

Column: 12967_2024_5426_MOESM1_ESM.xlsx-Sheet3-Unnamed_3
Genes (26): BANK1, CCL22, CD19, CD1E, CD226, CD274, CD38, CD58, CD68, CXCL13, CXCR3, GZMA, HLA-A, HSD17B11, IFIT1, KLRF1, LAG3, LAIR2, LAMP3, MS4A2, PLAT, SELP, TBX21, TMPRSS6, TPO, VSIR

Column: 12967_2024_5426_MOESM1_ESM.xlsx-Sheet3-Unnamed_4
Genes (23): AHR, BLK, CCL1, CCND1, CD160, CD209, CD27, CD70, CD8B, CLEC5A, CTLA4, CTSC, CXCR5, GZMB, HLA-C, IFIT2, KDM6B, LGALS9, SMAD2, TAP1, TGFBR2, THEMIS2, TPSAB1

Column: 12967_2024_5426_MOESM1_ESM.xlsx-Sheet3-Unnamed_5
Genes (18): BTLA, CCL13, CD244, CD28, CXCL10, CXCL2, CXCR6, CYBB, GLYR1, ICOSLG, IFIT3, IL3RA, LAPTM4B, LGMN, MEGF9, PDCD1LG2, STAT4, TNFRSF9

Column: 12967_2024_5426_MOESM1_ESM.xlsx-Sheet3-Unnamed_6
Genes (16): CCL14, CD274, CD38, CD40LG, CD79A, CXCL13, FUCA1, GATA3, HLA-DQB1, ICOS, IRF7, MNDA, NECTIN3, PLAUR, SLAMF1, TFRC

Column: 12967_2024_5426_MOESM1_ESM.xlsx-Sheet3-Unnamed_7
Genes (17): AIM2, CD79B, CD80, CTLA4, CXCL9, F5, GPNMB, HLA-DQB2, ICOS, IL12RB2, IL26, IRF8, ISG20, NLRP12, RNF145, TGFBR3, TNFSF14

Column: 12967_2024_5426_MOESM1_ESM.xlsx-Sheet3-Unnamed_8
Genes (16): FCRL1, GNLY, HAVCR2, HLA-DQA2, HS3ST2, IL11RA, LILRA4, LTA, MMP7, MX1, NETO2, PADI4, PDCD1LG2, SLAMF1, TIGIT, TNFSF15

Column: 12967_2024_5426_MOESM1_ESM.xlsx-Sheet3-Unnamed_9
Genes (16): ADAT2, CCL11, CSF2, FCRL3, GZMB, HLA-DQA1, ICAM1, KLRD1, LAG3, LGMN, MX2, PHEX, SELL, TIGIT, TNFRSF18, TNFSF18

Column: 12967_2024_5426_MOESM1_ESM.xlsx-Sheet3-Unnamed_10
Genes (15): CD70, CHST2, HLA-A, HVCN1, IFNG, IL4I1, IRF4, LAIR1, MMP9, MX2, PLD4, RSAD2, TNFRSF25, TNFSF4, TRANK1

Column: 12967_2024_5426_MOESM1_ESM.xlsx-Sheet3-Unnamed_11
Genes (14): CTLA4, CXCL9, HLA-DMA, IL12A, IL33, PRKCQ, PTCRA, RALGPS2, TIGIT, TM4SF19, TNFRSF4, TNFSF10, TNFSF8, TNFSF9

Column: 12967_2024_5426_MOESM1_ESM.xlsx-Sheet3-Unnamed_12
Genes (9): ANXA1, CXCL12, FCRL5, HLA-DOB, ICOSLG, IL12B, NFE2L3, TNFRSF8, TNFSF9

Column: 12967_2024_5426_MOESM1_ESM.xlsx-Sheet3-Unnamed_13
Genes (8): CXCL10, HLA-DRB1, IRF1, KIR3DL1, LIMA1, SIRPG, TLR2, TNFRSF9

Column: 12967_2024_5426_MOESM1_ESM.xlsx-Sheet3-Unnamed_14
Genes (8): BMPER, CD86, HFE, IL1R2, LPXN, PLA2G2D, PRF1, TNFSF14

Column: 12967_2024_5426_MOESM1_ESM.xlsx-Sheet3-Unnamed_15
Genes (7): BMP8A, HLA-B, ICOS, IL2RG, ITGA2, PDCD1, STAT1

Column: 12967_2024_5426_MOESM1_ESM.xlsx-Sheet3-Unnamed_16
Genes (7): CCL5, CXCL11, HLA-DRB5, HSDL2, LAIR1, MX1, TBX21

Column: 12967_2024_5426_MOESM1_ESM.xlsx-Sheet3-Unnamed_17
Genes (6): HLA-DOA, HMOX1, HTATIP2, IL21R, LCK, TNFRSF8

Column: 12967_2024_5426_MOESM1_ESM.xlsx-Sheet3-Unnamed_18
Genes (6): CD276, FKBP1A, HLA-DPB1, IL17B, TNFSF15, TRAF3IP3

Column: 12967_2024_5426_MOESM1_ESM.xlsx-Sheet3-Unnamed_19
Genes (6): CD86, HLA-DRA, TIGIT, TIRAP, TNFRSF14, TNFRSF9

Column: 12967_2024_5426_MOESM1_ESM.xlsx-Sheet3-Unnamed_20
Genes (5): CCR8, IDO2, IL33, ILF2, MAL

Column: 12967_2024_5426_MOESM1_ESM.xlsx-Sheet3-Unnamed_21
Genes (5): CD276, CX3CR1, LILRB1, LTA, PTGES

Column: 12967_2024_5426_MOESM1_ESM.xlsx-Sheet3-Unnamed_22
Genes (6): CCR8, CD40, DOK2, HLA-F, SLC35F2, TNFRSF12A

Column: 12967_2024_5426_MOESM1_ESM.xlsx-Sheet3-Unnamed_23
Genes (6): CD6, HLA-G, IL21R, SCARB1, TNFRSF4, TNFSF12

Column: 12967_2024_5426_MOESM1_ESM.xlsx-Sheet3-Unnamed_24
Genes (6): AHCYL1, CD14, CSF3, HLA-DMB, PAG1, TNFSF14

Column: 12967_2024_5426_MOESM1_ESM.xlsx-Sheet3-Unnamed_25
Genes (6): BLNK, HHLA2, HLA-DPA1, LAX1, SOCS2, TNFSF4

Column: 12967_2024_5426_MOESM1_ESM.xlsx-Sheet3-Unnamed_26
Genes (5): BMP3, CD244, ETV7, IFIT3, PLEK

Column: 12967_2024_5426_MOESM1_ESM.xlsx-Sheet3-Unnamed_27
Genes (5): BCL2L1, CD274, CX3CL1, PIK3CD, RETNLB

Column: 12967_2024_5426_MOESM1_ESM.xlsx-Sheet3-Unnamed_28
Genes (5): BMP5, HAVCR2, IFIT2, RRAGB, SLAMF1

Column: 12967_2024_5426_MOESM1_ESM.xlsx-Sheet3-Unnamed_29
Genes (5): ACSL4, CD27, CXCR2, ISG15, XCL1

Column: 12967_2024_5426_MOESM1_ESM.xlsx-Sheet3-Unnamed_30
Genes (5): BTLA, CHRNA6, GPR171, OAS2, TNFRSF10D

Column: 12967_2024_5426_MOESM1_ESM.xlsx-Sheet3-Unnamed_31
Genes (5): BATF, BMP2, LGALS9, REL, XCL2

Column: 12967_2024_5426_MOESM1_ESM.xlsx-Sheet3-Unnamed_32
Genes (5): CXCL14, LAX1, OAS3, TBX21, TMIGD2

Column: 12967_2024_5426_MOESM1_ESM.xlsx-Sheet3-Unnamed_33
Genes (5): ADPRH, CCL28, CD2, CD28, CD44

Column: 12967_2024_5426_MOESM1_ESM.xlsx-Sheet3-Unnamed_34
Genes (5): CD48, CD53, CXCL3, PPARG, TNFRSF4

Column: 12967_2024_5426_MOESM1_ESM.xlsx-Sheet3-Unnamed_35
Genes (5): ANKRD10, BMP6, BST2, KLHL6, TNFRSF25

Column: 12967_2024_5426_MOESM1_ESM.xlsx-Sheet3-Unnamed_36
Genes (5): CCL21, CD274, CD40LG, OAS1, SLAMF6

Column: 12967_2024_5426_MOESM1_ESM.xlsx-Sheet3-Unnamed_37
Genes (5): ADORA2A, CASP1, CD40, CXCL9, NOX1

Column: 12967_2024_5426_MOESM1_ESM.xlsx-Sheet3-Unnamed_38
Genes (5): CCL23, LY75, PLA2G2A, SIT1, VTCN1

Column: 12967_2024_5426_MOESM1_ESM.xlsx-Sheet3-Unnamed_39
Genes (5): CD160, IFIT1, IL6, NPTN, TNFRSF4

Column: 12967_2024_5426_MOESM1_ESM.xlsx-Sheet3-Unnamed_40
Genes (5): CD44, CD79A, IFITM3, SSTR3, TNFRSF18

Column: 12967_2024_5426_MOESM1_ESM.xlsx-Sheet3-Unnamed_41
Genes (5): CD247, GRSF1, IL17RD, IL1RN, TNFSF18

Column: 12967_2024_5426_MOESM1_ESM.xlsx-Sheet4-Unnamed_2
Genes (48): ABCD3, ACAA1, ACTA1, ACTN1, ALAS2, ANGPTL4, ARCN1, ARHGEF2, ATF4, AURKA, B4GALT1, C2, CASP3, CDH16, CDKN1A, COL3A1, CXCL10, CYP1A1, F2, FABP4, FADS1, FDPS, GREB1, GSR, IL4R, JAG1, JUNB, KLK3, MAPK8, MX1, MYC, NDUFS3, NXF1, PAX6, PCNA, PDHA2, PGK1, POLR2H, PTPRC, SCP2, SHH, SLC19A1, SOCS2, STAT1, TFF1, TGFBR1, TJP1, VCAN

Column: 12967_2024_5426_MOESM1_ESM.xlsx-Sheet4-Unnamed_3
Genes (49): ABCD3, ACAA2, ACOT8, ADIPOQ, ALDOA, BRCA2, BTG2, C1S, CA12, CASP9, CCL2, CCNA2, CISH, CLASP1, CLDN7, COL5A2, CTNNB1, CXCL2, CYP51A1, DDIT4, FAH, HERPUD1, IL12B, IL6ST, ISG15, ITGA2, KLK2, MRTO4, NEUROD1, NFIB, NHERF1, NOTCH3, PDK1, PIK3R3, POLR2A, POSTN, PPOX, PRDX2, PROC, PSMD8, PTCH1, RHCG, SLC6A8, SMAD7, SPTBN2, TMED10, TNNI2, TSSK2, UQCRB

Column: 12967_2024_5426_MOESM1_ESM.xlsx-Sheet4-Unnamed_4
Genes (49): ACADL, ACOX1, ACSL3, ACTN3, ATF3, BAK1, C1S, CALR, CCL5, CCP110, CFB, COL5A1, COPB2, DCXR, DFFA, ENO1, FECH, FGFR3, FSTL1, GBE1, GRB2, IDI1, IFIT1, ISL1, JAG2, KIF11, MAL, MDM2, MYL1, NDUFS2, NHERF1, NOTCH2, NRCAM, OAS1, PARN, PIM1, POLR2G, PPARG, PSMD7, SLC27A2, SPRY2, STAT1, TGFB1, TGFBR3, TMEM97, TNP1, TOP2A, TPD52L1, TXNRD1

Column: 12967_2024_5426_MOESM1_ESM.xlsx-Sheet4-Unnamed_5
Genes (50): ACADM, ACSL1, APH1A, C1R, CASP7, CCNB2, CCNG1, CDC5L, CENPE, CLDN19, CYP1A2, EXOSC4, FBN1, FDFT1, FPR1, HBEGF, HK2, HMBS, HSD3B7, IFIT3, IL12A, IL1R1, IL2RA, KIF23, LIPE, LRPAP1, LYPD3, MMP14, MX1, MYB, NFKBIA, NFKBIB, NKX2-2, NOS1, NOTCH1, NRP1, PFKL, PIAS1, POLR2E, PRSS23, RAB14, RRP9, SDHA, SET, SMURF2, SOD1, TFPI, TNNC1, TPI1, ZPBP

Column: 12967_2024_5426_MOESM1_ESM.xlsx-Sheet4-Unnamed_6
Genes (50): ACOT8, ALDOA, ALS2, ANXA9, ATP7A, CA12, CAMKK2, CCL20, CD3E, CENPA, CFLAR, CKS2, COL1A1, CSF2RB, DGAT1, DHCR7, DLG1, DLL1, DPEP3, ECH1, F10, FAS, GCLC, GSTA3, GYPB, HES1, HSD17B4, HSP90B1, HSPA2, IFI44, IFIT3, MAP2K6, MMP16, PCSK1, PDE6B, PES1, PFKP, PGK1, PKHD1, POLR2J, RBP4, SCG2, SERPINE1, SMURF1, SNRPA1, STC1, TNFAIP3, TNFRSF4, TNNC2, UQCRC1

Column: 12967_2024_5426_MOESM1_ESM.xlsx-Sheet4-Unnamed_7
Genes (48): ABCC1, ACOX1, ADAM2, AKR1D1, ALAD, AMOT, ARF6, ATP6V0A4, AXIN2, BIRC3, BIRC5, BMPR2, CAT, CCND1, CD3D, COPB1, CYP2J2, DCLRE1B, ECI2, ENO2, ERO1A, FN1, HSD11B1, IFI35, IGFBP4, IL1A, LPL, MAPK9, MMP14, MYH3, NDUFA9, NKX3-1, NKX6-1, PDZK1, PLG, POLR2F, POLR2H, PTGS2, RAN, SIDT1, SLC7A5, SOCS1, SOCS3, SQLE, TFB2M, TJP1, TOB1, XBP1

Column: 12967_2024_5426_MOESM1_ESM.xlsx-Sheet4-Unnamed_8
Genes (49): ABCD2, ACSL1, ACTL7B, AKT1, ALAS1, ALDOB, ANXA9, C1R, CD28, CDC20, COL17A1, COL6A3, CPT2, CRYBG1, CTSC, CXCL1, CXCL8, CYP27A1, DNMT1, EHHADH, ETV4, EXOSC5, EXOSC9, FZD1, GADD45A, GPX4, HMGCS1, IRF7, LAMP2, MAP2K5, MYL11, MYO9B, NDUFS4, NTF3, PGM1, PMAIP1, POLR2C, PSEN2, RHD, SERPING1, SKIL, SLC2A2, SRSF2, STAT3, SYBU, TMPRSS2, TNFRSF9, UNC5C, VEGFA

Column: 12967_2024_5426_MOESM1_ESM.xlsx-Sheet4-Unnamed_9
Genes (49): ACSL3, ADGRG1, ADH1C, AGGF1, ALDH3A2, APPBP2, CASP8, CCL7, CD36, CELSR2, CTSL, DONSON, EGFR, FZD1, G3BP1, GAPDHS, GLRX, GSTK1, GYPA, HSPA5, IER3, IFIT2, IPO4, LYN, MAPK1, MPO, MYH9, NDRG1, NDUFS1, NECTIN1, NPY1R, NSDHL, OSMR, PEX1, PF4, PHLDA3, PLK1, POLR2K, PSEN2, RSAD2, SCN10A, SEC11A, SERPINE1, SHROOM2, SKI, TNNT3, TUBA4A, VEGFA, XBP1

Column: 12967_2024_5426_MOESM1_ESM.xlsx-Sheet4-Unnamed_10
Genes (50): ACVR1, ATF3, C4BPB, CCL22, CD83, CENPN, CLDN9, COL1A2, CYP8B1, DCX, DUSP6, EED, F5, FZD7, GPAM, GTF2H3, HCLS1, HEY1, HK2, HSD17B4, IFI44L, IGF2R, IL2RG, JUN, LSS, MIX23, MXI1, NDUFA2, NDUFAF4, NOTCH4, OAS2, PDZK1, PLCB4, PLCG1, PRDX1, RRAGD, SELENBP1, SERPING1, SLC1A5, SRPX, STARD7, TAP1, TAS2R4, THBD, TJP3, TNNT2, TTK, TUBA3C, TUBGCP3, UGDH

Column: 12967_2024_5426_MOESM1_ESM.xlsx-Sheet4-Unnamed_11
Genes (50): ADIPOR2, ALDOC, ASL, BCL2L11, BLVRB, BMPR1B, C2, CASQ2, CCL20, CCNE1, CDH3, CDKN2B, CKAP5, COL4A1, COPE, CPT2, CXCL11, DTNB, DTX1, EXOSC1, FGFR1, GINS1, GLI1, HK2, IFITM1, IFNGR1, IL18, LDHC, LEF1, M6PR, MDGA1, MET, MLYCD, MMP13, MVD, NDUFS8, NOC4L, NPM1, NRIP1, PGR, PKM, PMEPA1, PNPLA8, POLR2D, PRC1, PRDX6, SCG5, SPCS1, TAP1, TRIB3

Column: 12967_2024_5426_MOESM1_ESM.xlsx-Sheet4-Unnamed_12
Genes (50): ACAA2, ACTC1, AXIN1, BUB3, CCR7, COL4A2, CRTAM, CTNND1, CXCL3, CYP4A11, DDX25, DLL1, EIF2AK2, EPHX1, ERCC3, ETV5, EXOSC5, F12, F7, FOXA2, GCLM, GINS4, GPI, GSK3B, GYPE, HK2, HTR1D, IFI27, IRS1, LDLR, MAF, MCL1, MLPH, MYC, NCOR2, NDC80, NQO1, PEX11A, PHLDA1, PHYH, PPT1, RACGAP1, RET, SDHB, SFN, TFRC, THY1, TMEM8B, TNFRSF21, TYK2

Column: 12967_2024_5426_MOESM1_ESM.xlsx-Sheet4-Unnamed_13
Genes (50): ALAS1, AP3S1, ASNS, CCND2, CDH1, CFI, CTSS, DDB2, DDIT3, DECR1, EDN1, EIF3D, ETFB, FADS1, FZD5, GCK, GRPEL1, GYPC, H2AZ1, HSPB8, IFNG, IL13RA1, IL1B, IL2RB, IRF9, ITGB2, KIF11, LDHA, MAFF, MAP2K3, MAST3, MXI1, MYB, MYOM1, NKD1, NNT, PREX1, PRM2, PTPRM, RETSAT, RSAD2, SERPINE1, SLC27A5, SLIT1, SRM, THY1, TM7SF2, TXN, VCAN, ZMAT3

Column: 12967_2024_5426_MOESM1_ESM.xlsx-Sheet4-Unnamed_14
Genes (50): ACOX1, AKT2, AKT3, ALDOC, ARFGAP1, ARHGEF3, ATP5PO, BET1, CD3G, CD40, CDK6, CDKN1A, COL5A2, CTLA4, CYP7B1, DDB2, ECH1, EGR3, EPB42, EXT1, GSTM4, ICAM1, IGFBP3, JUNB, LGMN, LIG1, LIMA1, MAFB, MAML2, MMP2, MX2, MYL4, NFKB2, NUSAP1, OASL, PA2G4, PCSK9, POLR1C, SLC27A2, SLC2A1, SLC6A3, SOD2, SPTAN1, TCP11, TLR2, TMEM97, TPBG, WNT5B, XPO1, ZBTB10

Column: 12967_2024_5426_MOESM1_ESM.xlsx-Sheet4-Unnamed_15
Genes (50): ACADM, ATP5MC3, C3, CD86, CKS2, CLCN3, CLDN8, CUL1, CXCL9, CYP27A1, CYP2C18, DIABLO, EBP, ECI1, EGR3, EI24, EIF2AK2, EPHB4, FBL, FEN1, GNL3, HEY2, HMGCR, IFNGR2, IFRD1, INS, IRF1, ITGAV, KRT19, MAD2L1, MYBPH, NFIL3, NOTCH1, NUMA1, P4HA1, PEX13, PIAS2, PLG, PPBP, PRDX4, RAC1, SIPA1L1, SLC25A10, SLC4A1, SMAD1, TGFBI, TNFAIP2, VCL, WFS1, XPC

Column: 12967_2024_5426_MOESM1_ESM.xlsx-Sheet4-Unnamed_16
Genes (50): ADM, AP2S1, ARL3, ARRB2, BAX, C1QA, CD83, DCBLD2, EIF4A1, ELOVL5, F9, G0S2, GUSB, HADH, HBEGF, IFIT2, IL10, IL10RB, IL6, JAG1, KIF2C, LRIG1, MCM2, MYH7, NDUFS7, NOLC1, NR1D2, NRP2, OAS3, PAPOLB, PCNA, PDX1, PERP, PEX14, PEX26, PLOD2, PSENEN, PTS, RHCE, RIPK1, SCD, SELENOS, SERPINA5, SHROOM2, SMAD6, SPARC, SPCS3, SPTBN1, SRPRB, TGM1

Column: 12967_2024_5426_MOESM1_ESM.xlsx-Sheet4-Unnamed_17
Genes (50): ABCC8, AGXT, AKT1S1, ATP5F1A, ATRN, BIK, CANX, CASP1, CLTC, CTSO, CXCL10, CYB5A, DDIT4, DNAJB9, FABP1, GABRA3, GHRL, IDH1, IKZF2, IL1B, IL6, INSIG1, JUNB, KCNJ8, KDM4B, KIF2C, KLF6, LUM, MAML1, MCM4, MKI67, MYH8, NECTIN3, OAZ3, OLFM1, P4HA2, PCDHB1, PDLIM1, PFKFB1, PMVK, POLR2I, PPP1R15A, RHAG, SCP2, TLE3, TNFSF10, TUBA4A, UBE2N, WDR43, WNT5A

Column: 12967_2024_5426_MOESM1_ESM.xlsx-Sheet4-Unnamed_18
Genes (50): ACOX2, ACTN2, ACTR2, ANXA2, AP2M1, APP, ATF3, AURKB, BCL10, BIRC3, CTSV, CUL1, ENO1, FABP2, GZMA, HSD3B7, IAPP, IL10, IL1A, IL1R2, IRF8, IRF9, KAT2A, KIF5B, LAMC1, LYN, MCM5, MVK, NAP1L1, NDUFV1, NECTIN2, NGLY1, NPY1R, PEX7, PGAM1, PGR, PHF7, PSAT1, RABEPK, SORBS1, SUPT4H1, TAL1, TAP1, TGIF1, THRB, TLE1, TLR2, TMPRSS6, TSPYL2, TXNRD2

Column: 12967_2024_5426_MOESM1_ESM.xlsx-Sheet4-Unnamed_19
Genes (50): ACADS, ADAM9, ADD3, BAX, BID, BIRC3, CBX3, CD4, CLDN14, CORO1A, COX5B, CROT, CXCL10, DGAT1, EPHX1, FURIN, GAS1, GNAI1, GNPAT, HADH, IL1R1, IL3RA, JAG1, L1CAM, LAMTOR5, LOX, LPL, MARCHF8, MCM7, MMP9, NFYA, NOP16, ODF1, PFKP, PLAUR, POLD3, PRKAR2A, PYGB, RER1, RHOBTB3, SCNN1A, SP110, SRP9, TNFRSF18, TNNI1, TPX2, TTK, UBE2J1, WNT2, YPEL1

Column: 12967_2024_5426_MOESM1_ESM.xlsx-Sheet4-Unnamed_20
Genes (49): ABCD2, ACRBP, AK4, APC, ATF3, CALM3, CALR, CCT3, CD69, CDKN1A, CDKN1B, COL3A1, CRYAB, CYP39A1, DDX60, DHRS3, DTX4, ELK4, FASTKD4, FGF9, FLOT2, G6PD, HIBCH, IFI44, IFNAR1, KIF1B, LAMC2, LCAT, LCK, LDHA, MELK, NEUROG3, PLG, POLR3GL, PROZ, PTPRC, RYR2, SC5D, SESN1, SMAD3, SMC4, SPTB, TPD52L1, UCK1, UQCRH, WNT6, XBP1, YWHAB, ZFP36

Column: 12967_2024_5426_MOESM1_ESM.xlsx-Sheet4-Unnamed_21
Genes (49): ABCA3, ABCC4, AREG, ARF1, ATXN1, BST2, BUB1, C1QBP, C1QC, CASP3, CCN2, CEP250, DCBLD2, DDX18, ECM1, ELOVL2, FADS2, FAM162A, FDXR, FKBP1A, FOXO1, GADD45A, GDNF, HMGCL, HRAS, ICAM1, KHSRP, MMP1, MMS22L, MSRA, MTHFD2, NCK1, NDUFA1, NKX6-1, P4HA1, PLAUR, POLR3C, PTCH1, SAP30, SCP2, SGCG, SLC25A17, SLC35D1, SPP1, THY1, TNFRSF1A, UBE2L6, UROD, YBX2

Column: 12967_2024_5426_MOESM1_ESM.xlsx-Sheet4-Unnamed_22
Genes (50): ADAM19, AKAP7, AKT3, ATP5F1C, C2, CAMK1D, CAP2, CCRL2, CENPF, CFB, CSNK2A2, CYP7A1, DDIT3, DECR1, DNAJC3, ELOVL5, FADS2, GSS, GTF2B, HBQ1, HMGCR, HRC, HSD17B11, IL17RB, INHBA, JUN, MAP3K7, MBP, MYD88, NAA38, NCOR2, NF1, NIP7, NRP1, OCRL, PAFAH1B1, PDK1, PEX2, PFKFB3, PIDD1, PMM2, PPARD, RASGRP1, RET, TAGLN, TIMP1, U2AF1, USP18, VASP, XAF1

Column: 12967_2024_5426_MOESM1_ESM.xlsx-Sheet4-Unnamed_23
Genes (50): ACAA1, ACVR1B, ALDH1A3, AMBN, AQP9, ATP5F1B, ATP8B1, BMP1, BMPR1A, CDC42EP2, CDKN1B, CDKN2C, COL7A1, DCAF11, DKK4, DPP4, EGR3, EXOSC2, FAM162A, FMO3, GCG, HACL1, HLA-A, HSD17B7, ICA1, IDH1, ITGB1, KAT2A, NAA11, NASP, NRIP1, OLR1, PIKFYVE, POLR1D, PRDM2, PSMB8, RACGAP1, RASA1, SAT1, SLC2A3, SP110, SRXN1, TFPI, TMBIM6, TNNT1, TPBG, UBE2L3, VEGFA, VLDLR, WDR74

Column: 12967_2024_5426_MOESM1_ESM.xlsx-Sheet4-Unnamed_24
Genes (50): ANXA13, ASS1, BNIP3L, BYSL, CDKN2A, CENPE, COX7B, CSF3R, CTNNB1, DES, DPP4, EFNA5, EREG, ERMAP, ETS2, FOS, HAO2, HDAC2, HEYL, HIPK2, IDH1, IFIH1, IL1B, ITGB2, KIF3B, KLK1, LFNG, LOXL2, ME1, MON2, NCBP2, NOP14, NQO1, NUDT21, OASL, PDGFA, PIPOX, SDC1, SSBP1, TALDO1, TARP, TBK1, TFF1, TNF, TOGARAM1, TSPAN1, TULP2, VWF, WARS1, ZYX

Column: 12967_2024_5426_MOESM1_ESM.xlsx-Sheet4-Unnamed_25
Genes (50): ACTN4, ACTR3, ADAD1, ADAM8, AEN, AKR1C3, ARFGEF2, ATF6, AZGP1, BATF3, BCL2A1, BST2, C3AR1, CCDC88A, COL6A2, DKK1, EGLN3, EIF2AK1, FGA, GSN, HIPK2, HLA-DQA1, HSD17B11, HSPD1, ITGB3, KIF23, KLKB1, MAPT, MGLL, MYOZ1, NELFE, NUP205, OXSR1, PAX4, PEX6, PSMB8, PTK2, RTN1, SCD, SDC2, SDHD, SERPINA10, SKP1, SLC34A3, SREBF2, SRSF1, TAP1, TFF3, TPI1, TST

Column: 12967_2024_5426_MOESM1_ESM.xlsx-Sheet4-Unnamed_26
Genes (50): ABHD2, ALOX12B, APP, BHLHE40, CD1D, CD59, CLDN4, CPOX, CRAT, CRMP1, CYCS, E2F1, E2F5, ERO1A, F11, FKBP4, GLRX2, GNA15, GTF2F1, HYOU1, IFI44L, ITGAV, KIF15, KLF10, LGALS3BP, MCCC1, MLYCD, ORC6, P4HA1, PC, PCYT2, PLK4, PPM1D, PPP1R15A, RBX1, REG1A, RYR1, SCNN1A, SLC22A1, SLCO2A1, SLPI, SMAD3, SOD1, SYCP1, SYT13, TCF7, TCP1, TMED2, TNFSF10, UBE2C

Column: 12967_2024_5426_MOESM1_ESM.xlsx-Sheet4-Unnamed_27
Genes (50): ABAT, ACSS2, ACTR2, ADAR, B4GALT7, BIRC5, BMP2, CADM3, CALCB, CASP6, CD80, CMKLR1, CR2, CSRP3, CXCL1, DDX4, ERCC5, FOXO3, GNPAT, GSTM3, GSTO1, HMOX2, IFITM3, KDM3A, MCM2, MCM6, MPP1, MYD88, MYH9, NAPG, NDUFA6, NOP2, PCBD1, PCNA, PEX11B, PGLYRP1, PGM1, PRKG2, PTGER2, RAB27A, RRP9, SAT1, SCGN, SLC27A2, SLC7A1, TCF7L2, THBD, THBS2, WNT1, ZC3H12A

Column: 12967_2024_5426_MOESM1_ESM.xlsx-Sheet4-Unnamed_28
Genes (50): A2M, ADAM12, ARG1, ARRB1, ATF3, BTG1, CCND3, CCNG2, CNTROB, COL16A1, DBI, DDX60, DENND5A, EIF3B, ENG, FBP2, FES, FGGY, FLNB, FURIN, GCNT1, GLRX5, HLA-DRA, HNF1A, HSD3B1, HSPB1, IDH1, ISG20, ITGA3, ITPR2, LIG1, LONP2, MCM3, MLF1, MMP11, MMP15, NDUFAB1, NOP56, NUMB, PLK4, PPAN, PTGER4, REEP5, RETSAT, SEMA3B, SOD2, SQSTM1, TMX1, VAV2, VEGFA

Column: 12967_2024_5426_MOESM1_ESM.xlsx-Sheet4-Unnamed_29
Genes (50): ABCA2, ADAM17, ADH4, APC, ATP2A1, BCL2L13, CDO1, CELSR1, COX8A, CSF2RA, CXXC1, DHCR24, ERCC1, FASLG, GBP2, GPER1, IDH1, IGFBP3, ITIH5, LAP3, LDHA, LFNG, LGALS3BP, LIF, MMP10, MMP11, NF1, NF2, NNMT, NOP56, NR4A2, PAM, PFKP, POLE, PSMD14, PTTG1, RUNX1, S100A10, S100A4, SLC25A4, SLC2A1, SLC2A4, SPRR3, SQSTM1, STXBP1, TEKT2, THY1, TSPAN5, TXNIP, XBP1

Column: 12967_2024_5426_MOESM1_ESM.xlsx-Sheet4-Unnamed_30
Genes (50): ACO2, ATP6V1B1, B4GALT1, CDK1, CELSR2, CHGA, CHPF, CKM, CNTFR, DVL2, EGR3, ERCC4, ETHE1, F8, FIS1, FMO1, GBE1, GBP4, GYS1, HAO1, IGFBP1, IL15, IL15RA, IL1A, IL2RB, IRF1, LLGL2, MSX1, NDUFB4, OSBP2, PHTF2, PPM1A, PRIM2, PRKCA, RCL1, RND3, RPS6KA1, SCAMP1, SLC19A2, SLC25A10, SNRPA, SORD, SPATA6, SPOCK2, SPR, SUCLG1, TLR1, TMEM158, TPM1, TSC1

Column: 12967_2024_5426_MOESM1_ESM.xlsx-Sheet4-Unnamed_31
Genes (50): ACHE, AGR2, ALDH9A1, ANK1, ATP5MC1, B3GAT3, CD44, CDC27, CDH2, CDKN2B, CNOT4, DTX2, ECH1, EDN1, F10, GADD45B, GAPDH, GPX3, HLA-G, IER3, IRF8, IRF9, KIF4A, LGMN, ME1, NAMPT, NEXN, NPM1, PEX16, PEX6, PGK2, PLPP3, PLSCR1, POLD4, PPARD, PTPN11, PWP1, RAB31, RAD51AP1, RELB, RTN4RL1, SERPINH1, SH3GL2, STK39, SVIL, TNFAIP3, VDR, VNN1, VTN, XIAP

Column: 12967_2024_5426_MOESM1_ESM.xlsx-Sheet4-Unnamed_32
Genes (49): ABCB4, ABCD1, AIMP2, APEX1, BHLHE40, CBS, CDH1, CDH6, CHST12, CNTRL, CTSB, CYC1, DCP2, EHHADH, ESPL1, FAS, HLA-DMB, HPN, HSPA2, KRT19, MAPKAP1, MMP2, MYBL1, MYOM2, NCOA6, NCSTN, NELFB, NFE2, NR3C1, NRP1, NUPR1, OPRK1, PCSK2, PDGFC, PHYH, PML, POR, PRDM1, PSMB9, RAB2A, RFC2, SCAF4, SHOX2, ST3GAL6, TIMP1, TP53, TPD52, TRAF1, UPK3B

Column: 12967_2024_5426_MOESM1_ESM.xlsx-Sheet4-Unnamed_33
Genes (50): ACRV1, ACSL1, ADAM15, AHSP, ALDH9A1, ANGPTL4, APOH, BTG2, CCN5, CDK5R1, CDKN2D, COG2, COL11A1, CTSB, FBXW11, GALNT3, GAMT, GUSB, HAX1, HDAC5, HERC6, HS2ST1, ID1, IDI1, IL18, IL7, INSM1, ITGB8, MAD2L1, MREG, MYL6B, NCOA3, NDRG2, NDUFB6, NOTCH1, OLFM1, PDIA6, PIM3, PLCB1, PML, PSMG1, RFC2, RPA2, RRP12, SERPINA1, SOD1, SULF2, TUBGCP5, TXNL4A, YTHDC1

Column: 12967_2024_5426_MOESM1_ESM.xlsx-Sheet4-Unnamed_34
Genes (49): ABCB1, ADAM10, ATP5F1E, ATP6V0D1, B2M, BAK1, BLVRB, CCND2, CD79B, CLPB, CTSO, DUSP1, EEIG1, ELL, ETS1, FASN, HADHB, HNRNPR, IFIH1, IGFBP2, IGFBP6, IL4, JUN, KIF4A, LEFTY2, MBL2, MGST1, MLYCD, MPI, NEK2, PPARG, PPRC1, PRG2, PRODH, PSPH, PTAFR, PTK2, RAF1, RPA3, RRAD, SAMD9, SPTA1, SST, THBS1, TPM2, UPB1, VAMP3, VLDLR, YWHAG

Column: 12967_2024_5426_MOESM1_ESM.xlsx-Sheet4-Unnamed_35
Genes (49): ABCC1, ABCG8, ADGRL2, ADM, AHR, BRCA1, CAMK4, CD40LG, CDKN1C, CMPK2, COX5A, CRISP2, DCXR, EBI3, ECH1, ECHS1, ELP4, ERGIC3, F13B, FAP, FLNB, FRAT1, GNPDA1, HADH, ISOC1, JAG2, KIF22, LGALS3, LYN, MAP2K3, MAP3K8, MAP7, MAPRE1, MMP9, MSMB, MYL2, NAMPT, NDUFAB1, OPHN1, PREB, PRF1, PSMB2, RYR1, SERPINE1, SUV39H1, TAF10, TCOF1, TNF, UBE2L6

Column: 12967_2024_5426_MOESM1_ESM.xlsx-Sheet4-Unnamed_36
Genes (49): ACADS, AKR1A1, AQP9, ATF5, BGN, BNIP3L, CBLB, CD247, CDKN1A, CKMT2, CLTB, CSNK1E, DAP, DLG1, DNAJB9, DOP1A, ETS2, FGD6, FTL, GATA3, GPD2, GPR19, HMMR, HPRT1, IFI27, IFITM3, INHBE, LAMB3, LDB1, LOX, LUM, MCM5, NINJ1, PDCD4, PLAUR, PTGES, RPTOR, RRM2B, SEC31A, SRPRB, STC2, TIMP1, TMPO, TNFRSF1B, TRIM33, UQCRC2, WNT7A, YWHAH, ZC2HC1C

Column: 12967_2024_5426_MOESM1_ESM.xlsx-Sheet4-Unnamed_37
Genes (49): ADAR, ADIG, AFAP1L2, AKAP4, ANXA5, ATOX1, ATP2B4, BCL2L11, BHLHE40, BIN1, BRCA2, CA2, CALCR, CCND1, CFL1, CLDN11, COX6A1, CRLF2, CTSV, CXCL6, DPYSL2, EPHX2, F3, FKBP5, FOS, GCK, GOSR2, HK2, IGFBP3, IL2, ISOC1, KPNA2, MCM6, NDRG1, NFKB1, PAK3, PDK4, PDP1, PPFIA4, RAB31, RBPJ, RETREG1, RTP4, SERPINH1, SLC22A4, SLC29A3, SUPT5H, UBE2T, VAMP4

Column: 12967_2024_5426_MOESM1_ESM.xlsx-Sheet4-Unnamed_38
Genes (47): ABCD1, AHCY, ATP5F1D, B3GAT1, BCL2L1, BTG3, C4BPB, CBX3, CCNA1, CDH4, CDK4, CDKN3, CLIC2, ECHS1, EDN2, FSTL1, FZD8, G6PC2, HERC3, HLA-DMA, HSD17B10, HSPA9, IGFBP4, IL2RG, INHBA, LHX2, LY6E, MMP8, MYH1, NIPBL, NME1, NR1H4, PLK1, PPFIA4, RPA3, S100A10, SDC4, SERP1, SIAH2, SPP1, STAT2, STK25, TJP1, TNFRSF1B, TP53INP1, VPS4B, WDR90

Column: 12967_2024_5426_MOESM1_ESM.xlsx-Sheet4-Unnamed_39
Genes (47): A2M, ALDH1A1, CCT6B, CD14, CD160, CDC25A, CDK1, CHKA, CHPF2, COMT, COX6C, DNAJC12, EGLN2, EGR1, ENO3, ETV1, F2R, FBXW7, GABARAPL1, GPRC5C, HMGCL, HSPA5, IRS1, MAFF, NAPA, NFKBIA, NFYB, OSM, PEX14, PEX19, PGM3, PKLR, PLEK, PLK1, POSTN, QDPR, RASA1, SAMD9L, SLC20A1, SNAPC5, SNRPD1, STAT1, STAT2, TP53, TRAF2, TRAK2, ZNF185
